Gene lists read by software from the paper's tables and supplementary files (Rummagene). Names were converted to human gene symbols, whatever the organism studied; row order is not kept.

Genes (5): TBC1D4 GAPDH JUNB CST7 FOSB
Column: 12915_2025_Article_2400.nxml-Table_2-Genes

Paper: PMC12465141
